Paper: PMC9792594
Source: Rummagene, which extracts columns of genes from supplementary tables. Genes are given as human symbols even where the study used another organism, and not in the table's order.

Column: 41467_2022_35687_MOESM4_ESM.xlsx-Fig_S1a_b_d-Unnamed_1
Genes (5): CHST11, CHST12, CHST3, CSGALNACT1, CSGALNACT2
